Paper: PMC8424912
Source: Rummagene, which extracts columns of genes from supplementary tables. Genes are given as human symbols even where the study used another organism, and not in the table's order.

Column: 12943_2021_1412_MOESM7_ESM.xlsx-Table_2-Symbol
Caption: ChIRP combined with MS was performed to identify the binding proteins of circMYH9, and 4**2**  Additional file 7: Table S2
Genes (39): NUCLEOLIN, ENO1, CCT3, PKM, HSPD1, TUBA1C, EEF1D, RPL14, KRT19, LDHA, GAPDH, CRABP2, KRT16, ATP5F1B, CLTC, RPL4, HSP90B1, HNRNPA2B1, ANXA2, PRDX1, RPS8, YWHAZ, KRT18, TUBB, HSPA5, ALB, CKB, RPSA, RACK1, HSPA8, KRT8, ACTN4, ATP5F1A, EZR, PPIA, EEF2, HSPA9, ACTB, KRT14
